Paper: PMC9795053
Source: Rummagene, which extracts columns of genes from supplementary tables. Genes are given as human symbols even where the study used another organism, and not in the table's order.

Column: fcvm-09-1080608.nxml--Affected
Caption: results were available. The main features of the 22 study subjects are shown in **Table 1**  Genetic findings in the Tuscany registry of sudden cardiac death (ToRSADE) registryMYBPC3TNNT2PKP2TCAPTTN (NM_001267550)MYH7MYH6RAF1DSPAKAP9TRPM4KCNH2MYLKSCN5ACALR3MYO6ACTN2ANK2SDHACBS–TTN
Genes (20): ANK2, CBS, TRPM4, TNNT2, TCAP, PKP2, AKAP9, MYH7, MYH6, MYBPC3, CALR3, MYLK, DSP, ACTN2, SCN5A, RAF1, KCNH2, MYO6, SDHA, TTN
